Source: Rummagene, which extracts columns of genes from supplementary tables. Genes are given as human symbols even where the study used another organism, and not in the table's order.

Genes (7): NCAM1, PMEL, MLANA, SALL4, ALK, SOX10, KRT7
Column: main.nxml--Negative_staining
Caption: alternatively staining with CD20. The full immunophenotype of the lymphoma cells is outlined in **Table 1**  The patient's immunophenotype of the lymphoma cellsALKPLAPSALL4OCT3/4CK7CK20CAM5.2CD56S100SOX-10MART-1HMB-45IDH1 R132H

Paper: PMC10682537
